Gene lists read by software from the paper's tables and supplementary files (Rummagene). Names were converted to human gene symbols, whatever the organism studied; row order is not kept.

Genes (1987): AASS, ABAT, ABCA8, ABCA9, ABCB1, ABCB10, ABCC9, ABCG1, ABI3BP, ABTB2, ACER3, ACO1, ACOT7, ACSL6, ACSM5, ACTN1, ACVR1, ACVR1B, ACVR1C, ACVR2A, ADA2, ADAM19, ADAMDEC1, ADAMTS1, ADAMTS2, ADAMTS6, ADAMTS9, ADAMTSL3, ADCY3, ADD2, ADGRA2, ADGRA3, ADGRE2, ADGRG2, ADGRL2, ADH1B, ADH1C, ADIPOQ, ADPRH, ADRB1, ADSL, AFAP1, AFAP1L2, AFF3, AFTPH, AGAP1, AGO1, AGO3, AGPAT5, AGTPBP1, AHNAK2, AHSP, AIMP1, AK3, AK4, AK5, AKAP12, AKAP13, AKNA, AKR1E2, ALCAM, ALDH1A1, ALDH1A3, ALDH1L2, ALDH3A2, ALDH5A1, ALDH7A1, ALDH9A1, ALDOB, ALG2, ALOX5AP, ALPL, ALX4, AMMECR1, AMOTL2, AMPD3, AMZ1, ANGPT1, ANGPTL2, ANK1, ANK2, ANK3, ANKIB1, ANKRD27, ANKRD36C, ANKRD44, ANKRD50, ANKRD65, ANKS6, ANLN, ANO3, ANP32B, ANTXR1, AOX1, AP1S2, AP1S3, APAF1, APBB2, APEX1, APLNR, APOB, APOBR, APOD, APOL1, APOL2, APOL3, APOL4, APOL6, APPBP2, AQP7, AR, ARAP2, AREL1, ARHGAP11A, ARHGAP15, ARHGAP18, ARHGAP19, ARHGAP20, ARHGAP21, ARHGAP25, ARHGAP28, ARHGAP30, ARHGAP42, ARHGAP6, ARHGDIB, ARHGEF10, ARHGEF11, ARHGEF17, ARHGEF25, ARHGEF28, ARHGEF7, ARHGEF9, ARID3A, ARID5B, ARL13B, ARL6, ARMCX1, ARMCX2, ARSJ, ARSK, ASAP3, ASIC1, ASPA, ASPM, ATAD1, ATAD5, ATF7, ATG16L2, ATL3, ATN1, ATOH8, ATP10D, ATP11C, ATP1A2, ATP1B1, ATP8A1, ATP9A, AXIN2, B2M, B3GALT9, B3GNT9, B9D1, BACE1, BACE2, BAG1, BARD1, BBC3, BBS10, BBS2, BCAT1, BCL11A, BCL2L11, BCL7A, BCL9, BCL9L, BCOR, BDH2, BEAN1, BEND4, BHLHE41, BICC1, BICDL1, BID, BLK, BLM, BLZF1, BMF, BMI1, BMP4, BMP5, BMPER, BMPR1A, BMPR2, BMS1, BNC1, BNC2, BNIP1, BPIFB1, BRCA1, BRCA2, BRI3BP, BRIP1, BRPF3, BSPRY, BTBD10, BTBD8, BTN3A3, BUB1, BUB1B, C12orf75, C19orf18, C1R, C1RL, C1S, C1orf115, C1orf162, C1orf198, C21orf91, C2CD2, C3, C3orf49, C5orf15, C5orf24, C6, C6orf120, C7, CA1, CACHD1, CACNA2D1, CACNB4, CADPS2, CALD1, CALHM5, CALN1, CALU, CAMK2D, CAMSAP2, CARD11, CARF, CARMIL1, CASP10, CASP2, CATSPERE, CAV1, CAV2, CAVIN3, CBFA2T3, CBLL1, CBLN2, CCBE1, CCDC112, CCDC170, CCDC50, CCDC69, CCDC80, CCDC88B, CCDC88C, CCL28, CCM2, CCN2, CCNA2, CCNB1, CCNB2, CCNG2, CCR5, CCR7, CCSAP, CCT2, CCT6A, CD151, CD180, CD200, CD274, CD2AP, CD37, CD38, CD53, CD55, CD63, CD74, CD79A, CD81, CD84, CD8B, CDC20, CDC42SE2, CDC6, CDC7, CDCA2, CDCA3, CDCA7L, CDH1, CDH11, CDH5, CDK6, CDKL5, CDO1, CDON, CDYL, CEBPD, CELF2, CEMIP2, CENPE, CENPF, CENPK, CENPW, CEP128, CEP15, CERK, CERKL, CFAP20DC, CFAP263, CFD, CFH, CHAF1A, CHEK1, CHI3L2, CHL1, CHML, CHMP5, CHRDL1, CHRNB4, CHST15, CHST3, CHSY1, CIAO2A, CIBAR1, CIITA, CILK1, CIMAP3, CKAP2, CKAP2L, CLCA2, CLCN5, CLDN12, CLEC4C, CLGN, CLIC3, CLIC4, CLIP3, CLMP, CLOCK, CLSPN, CLSTN1, CLSTN2, CLU, CMTM8, CNIH4, CNN3, CNOT6L, CNR2, CNTN1, CNTNAP2, COBL, COL14A1, COL15A1, COL21A1, COL22A1, COL27A1, COL28A1, COL3A1, COL4A1, COL5A1, COL6A1, COL6A3, COQ10B, CORO1C, CP, CPD, CPM, CPVL, CPXM2, CREM, CRH, CRIM1, CRISP3, CRISPLD1, CRISPLD2, CRMP1, CRYM, CSF1, CSF2RB, CSRNP3, CTC1, CTNNAL1, CTNND1, CTSC, CTSE, CTSK, CTSL, CTSO, CTTNBP2NL, CUBN, CUX2, CWF19L1, CXCL10, CXCL12, CXCL16, CXCR3, CXCR4, CXXC5, CYB561, CYB5A, CYBB, CYBRD1, CYFIP2, CYP1B1, CYP27A1, CYP27C1, CYP4A11, CYP4V2, CYP4X1, CYP7B1, CYRIB, CYSLTR1, CYTIP, DAAM2, DAPP1, DBF4, DBNL, DCAF1, DCAF7, DCK, DCN, DCPH1, DCUN1D3, DCUN1D4, DDAH1, DDB2, DDIAS, DDR2, DDX60, DEGS1, DELE1, DENND2B, DENND2C, DEPDC1, DEPP1, DERL2, DERL3, DGKA, DHFR2, DHRS3, DIAPH1, DIAPH3, DIPK1A, DIXDC1, DLC1, DLG3, DLGAP4, DLGAP5, DMAC1, DMD, DMRTA1, DNAH11, DNAJB4, DNAJB5, DNAJC15, DNAJC27, DOCK1, DOCK10, DOCK11, DOCK2, DOCK7, DOCK8, DOK3, DOK6, DPY19L1, DPY19L3, DPY19L4, DSG2, DSP, DST, DTL, DTWD1, DTX3L, DUSP22, DVL3, DYNC2LI1, E2F8, EBF1, EBF3, ECM2, EDAR, EDEM1, EDNRB, EEF1B2, EFEMP1, EFHD2, EFNB1, EGFLAM, EGFR, EGLN3, EGR1, EHD2, EIF2AK2, EIF3E, EIF3L, EIF3M, EIF4B, EIF4G3, ELF4, ELMO1, ELOVL6, EMB, EMC7, EMCN, EMP2, ENAH, ENAM, ENDOD1, ENG, ENPEP, ENPP2, ENPP3, ENPP5, ENTPD1, EPAS1, EPB41, EPB41L1, EPB41L4B, EPB41L5, EPB42, EPDR1, EPHB1, EPHB6, EPHX1, EPS8, EPSTI1, ERAP1, ERCC2, ESCO2, ESM1, ESR1, ESR2, ETFBKMT, ETV3, ETV6, EVI2A, EVI2B, EXO1, EXOC6, EXT2, EYA1, EYA4, EZR, F2RL2, FAAH2, FADS2, FAHD2B, FAM110B, FAM110C, FAM111B, FAM114A1, FAM117B, FAM124B, FAM13C, FAM167A, FAM169A, FAM171B, FAM174A, FAM229A, FAM229B, FAM241A, FAM3C, FAM78B, FAM89A, FAM8A1, FANCD2, FARP1, FAS, FAT3, FAT4, FAU, FBLIM1, FBLN1, FBLN5, FBN1, FBXL7, FBXO34, FBXO36, FBXO45, FBXO5, FBXO7, FBXO8, FCER1A, FCER1G, FCHSD2, FCRL5, FCRLA, FECH, FERMT3, FGD2, FGD6, FGF7, FGF9, FGFR2, FHAD1, FHIP2A, FHL1, FIGN, FILIP1, FKBP14, FKBP7, FKBP9, FKTN, FLG, FLRT2, FLT3, FLVCR1, FMN1, FMNL2, FMO2, FMO3, FMO4, FMOD, FN1, FN3K, FNBP1, FNDC1, FNDC3B, FNDC9, FOS, FOXC1, FOXP4, FPGS, FREM1, FRK, FRMD4A, FRMD6, FRS2, FRY, FRZB, FST, FSTL1, FUT8, FXYD5, FYB1, FYN, FYTTD1, FZD1, FZD5, FZD7, FZD8, GAB2, GAB3, GABPA, GAD1, GADD45A, GALNT1, GALNT11, GALNT3, GALNT6, GAPT, GAR1, GAREM1, GAS6, GAS7, GASK1A, GATA1, GBP3, GBP4, GCLC, GCNT7, GDF7, GDF9, GFI1B, GFRA1, GGA2, GGCX, GGPS1, GGT5, GHR, GIMAP4, GINM1, GJA1, GLDN, GLI2, GLI3, GLIS3, GNA13, GNA15, GNAI1, GNAL, GNAO1, GNG12, GNG2, GNG7, GORAB, GP1BA, GP5, GPATCH11, GPC3, GPC4, GPC6, GPD1L, GPHRA, GPM6B, GPR107, GPR132, GPR160, GPR171, GPR174, GPR176, GPR18, GPR183, GPR65, GPR83, GPR88, GPRC5B, GPX8, GSN, GSTA4, GTF3A, GUCY2C, GULP1, GXYLT1, GYG2, GYPA, GYPE, GZMB, H1-2, H1-3, H3-3A, HABP4, HACD3, HACD4, HAUS3, HBB, HBD, HCLS1, HCRTR2, HDAC9, HDGFL3, HDHD3, HECTD2, HES1, HFE, HIBADH, HK2, HLF, HMGA1, HMGB2, HMGB3, HMGCLL1, HMGN1, HMMR, HNMT, HNRNPA1, HOXA13, HOXA7, HOXB3, HOXB6, HOXC6, HP, HS3ST1, HS3ST3B1, HSDL1, HTRA1, HVCN1, ICOSLG, ID4, IDS, IFI16, IFI44L, IFI6, IFIH1, IFIT1, IFIT5, IFITM1, IFITM2, IFITM3, IFNAR1, IFNLR1, IFT70A, IGDCC4, IGF2, IGFBP3, IGFBP4, IGFBP7, IGSF10, IGSF11, IGSF3, IGSF6, IKBIP, IKBKB, IKZF1, IL10RA, IL12RB1, IL13RA1, IL17RD, IL1R1, IL2RG, IL32, IL34, IL6ST, IL7, IL7R, INAFM2, INHBB, INPP4A, INPP5D, INSIG1, INSIG2, IP6K2, IPCEF1, IQCN, IQGAP2, IQGAP3, IRAG2, IRF2, IRF4, IRF7, IRF8, IRS1, ISG20, ITGA1, ITGA4, ITGAL, ITGAM, ITGAV, ITGB1, ITGB5, ITGBL1, ITIH5, ITM2B, ITPR2, JAKMIP2, JAM2, JAM3, JAML, JARID2, JCHAIN, JHY, JOSD1, JUN, KANSL2, KBTBD6, KBTBD7, KCNA2, KCNA5, KCNB1, KCNC3, KCNE4, KCNH2, KCNK10, KCTD15, KCTD4, KDELR2, KDM3A, KEL, KIAA0040, KIAA0825, KIAA1614, KIAA1671, KIAA1958, KIF11, KIF20A, KIF20B, KIF22, KIF23, KIF3A, KIF3C, KIF4A, KIRREL1, KITLG, KL, KLF13, KLHDC2, KLHL13, KLHL3, KLHL6, KLK1, KNL1, KNTC1, KRT5, LACC1, LAIR1, LAMA4, LAMB1, LAMB2, LAMC1, LAPTM4A, LAPTM5, LARGE1, LARP1B, LASP1NB, LAT2, LAYN, LBP, LCN2, LCP1, LDLRAD4, LDOC1, LEPR, LEPROT, LHFPL6, LIFR, LILRA4, LILRB2, LILRB4, LIMA1, LIMCH1, LINGO1, LMBRD1, LMNB1, LMO4, LONRF2, LOX, LPAR5, LPAR6, LPL, LPP, LRBA, LRIG3, LRP10, LRP11, LRP12, LRP6, LRP8, LRRC25, LRRC32, LRRC36, LRRC4C, LRRC8B, LRRC8D, LRRFIP1, LRRN3, LSP1, LTBP2, LTF, LVRN, LYN, LYPD3, LZIC, LZTS3, MACC1, MACROH2A1, MAD2L1, MAF, MAGEH1, MAGI2, MAGT1, MAIP1, MALT1, MAML2, MAML3, MAN1C1, MANEA, MANSC1, MAOB, MAP3K2, MAP3K21, MAP4K3, MAP4K4, MAP6D1, MAP7D3, MAP9, MAPK3, MAPK4, MAPKAPK3, MAPRE2, MARCHF1, MARCHF3, MARK1, MAST4, MATN3, MBNL3, MBP, MBTPS2, MCC, MCFD2, MCM10, MCM4, MCM6, MCM8, MCOLN2, MCTP1, MDFI, MDH2, MDK, MDN1, MEF2C, MEF2D, MEIS2, MELK, MERTK, MEST, MGAM, MICAL2, MICU3, MID2, MIGA1, MINPP1, MIPOL1, MKI67, MMD, MME, MMP2, MMRN2, MMS19, MMUT, MN1, MNDA, MOB1B, MOB3B, MOCS2, MORN4, MPDZ, MPEG1, MPHOSPH9, MPP1, MPV17L, MPZL1, MRNIP, MRPS14, MS4A2, MSC, MSRB3, MSX2, MTARC1, MTARC2, MTCH2, MTG2, MTHFD1L, MTMR1, MTMR10, MTMR6, MTTP, MXD1, MXRA5, MXRA7, MXRA8, MYB, MYH14, MYLIP, MYLK, MYO10, MYO16, MYO1E, MYO6, MYOM1, MYORG, N4BP2, NAA10, NAALADL2, NACA, NADK, NAV1, NAV2, NCAM2, NCAPD3, NCAPG, NCF2, NCKAP1, NCKAP1L, NCKAP5, NCMAP, NCSTN, NDC80, NDFIP2, NDN, NDUFAF5, NECAB1, NECTIN1, NECTIN3, NEDD9, NEGR1, NEIL3, NEK1, NEK2, NEK6, NEO1, NET1, NFAT5, NFE2, NFIB, NFIC, NFKBID, NFKBIZ, NGLY1, NHLRC2, NIBAN1, NIBAN3, NID1, NID2, NIPA1, NIPAL2, NKAIN2, NKX3-1, NLGN1, NLGN4X, NME5, NMT2, NMUR1, NOP14, NOS1AP, NOTCH3, NOVA1, NPIPA1, NPM1, NPNT, NPR3, NPTN, NR2C2, NR2F2, NR4A3, NRBP2, NRIP1, NRP1, NRP2, NRSN2, NRXN3, NSD2, NT5E, NTN4, NTRK2, NUDT19, NUDT9, NUF2, NUP133, NUP210, NUP93, NUSAP1, NXPH2, OAS2, OASL, OCIAD2, ODC1, ODF2L, OGN, OGT, OLFM1, OLFML1, OLFML2B, OLFML3, OPTN, ORC6, OSBPL10, OSBPL1A, OSBPL3, OSMR, OSR1, OSR2, OTOGL, OTULIN, OTULINL, OXSR1, P2RX1, P2RY10, P2RY14, P2RY6, P3H2, PABIR1, PABIR3, PABPC1, PABPC4L, PABPC5, PACSIN1, PAG1, PAICS, PAK3, PALD1, PALLD, PALMD, PAM, PANX1, PAPPA, PAPSS1, PAPSS2, PARD3, PARD3B, PARM1, PARP14, PARPBP, PARVA, PAWR, PAXX, PBK, PBX1, PCDH18, PCDH9, PCDHB10, PCDHB11, PCDHB13, PCDHB14, PCDHB5, PCDHB6, PCDHB7, PCDHGB7, PCED1B, PCLO, PCNA, PCOLCE, PCSK5, PCSK6, PCYOX1, PDCL, PDE10A, PDE1A, PDE1C, PDE3B, PDE4B, PDE4D, PDE7A, PDGFRA, PDGFRL, PDLIM5, PDP2, PDPK1, PDZD2, PDZRN4, PEAK1, PEF1, PER3, PFKFB2, PFKFB3, PFN2, PFN4, PGAP1, PGAP6, PGCKA1, PGM1, PGM5, PGRMC1, PGRMC2, PHACTR1, PHAF1, PHEX, PHLDA1, PI4KA, PID1, PIGU, PIH1D2, PIK3AP1, PIK3CG, PIK3R5, PIM2, PIP4K2A, PIP4P2, PIP5K1B, PIPOX, PKD1L1, PKD2, PKNOX2, PKP4, PLA1A, PLA2G4A, PLA2R1, PLAC8, PLCE1, PLCG2, PLCL1, PLCL2, PLCXD2, PLD1, PLEK, PLEKHB2, PLEKHG2, PLEKHH2, PLEKHS1, PLIN1, PLK1, PLOD2, PLP2, PLPP3, PLS3, PLSCR1, PLSCR4, PLXNA2, PLXNA3, PLXNA4, PLXNC1, PLXND1, PM20D2, PMAIP1, PMP22, PNMA1, PODNL1, POGLUT2, POGLUT3, POLB, POLI, POLQ, POPDC1, POPDC2, PORCN, POU2AF1, POU2F2, PPARG, PPFIA2, PPIA, PPIC, PPM1H, PPM1K, PPP1R13B, PPP1R16B, PPP1R9A, PPP2R3A, PRC1, PRELP, PREX2, PRKCA, PRKCB, PRKD1, PRKX, PRMT2IP, PRMT9, PROCR, PROS1, PRPF38B, PRR11, PRRG1, PRSS35, PRTG, PSD3, PSME3, PTAR1, PTEN, PTGDS, PTGER4, PTGFR, PTGFRN, PTGIS, PTGR1, PTK2, PTP4A1, PTPDC1, PTPN13, PTPN14, PTPN21, PTPN22, PTPN3, PTPN6, PTPN7, PTPRC, PTPRCAP, PTPRE, PTPRG, PTPRK, PTPRM, PTPRQ, PTTG1, PTTG1IP, PTX3, PXDN, PYGO1, RAB11FIP1, RAB11FIP2, RAB12, RAB31, RAB37, RAB9A, RABGAP1, RAC2, RAD51AP1, RAI14, RANBP17, RAP1GDS1, RAP2A, RAP2B, RAPGEF4, RAPGEF6, RASGRF2, RASL11A, RASSF2, RASSF3, RBBP8, RBFOX2, RBL1, RBM12B, RBM38, RBM43, RBM47, RBMS1, RBMS2, RBMS3, RBP1, RBSN, RCAN1, RCAN3, RCN1, RCOR1, RCSD1, RDX, RECK, REEP3, REL, RELL1, RETREG1, RFTN2, RGL1, RGL4, RGMB, RGS1, RGS13, RGS16, RGS19, RGS2, RHAG, RHOB, RHOBTB3, RHOC, RIC3, RIC8B, RIGI, RIMKLB, RMDN2, RNASE6, RND3, RNF125, RNF149, RNF150, RNF168, RNF180, RNF217, RNF32, RNF41, ROCK2, ROR1, ROR2, RORA, RPAP2, RPL10A, RPL11, RPL12, RPL14, RPL18, RPL18A, RPL19, RPL22, RPL23, RPL23A, RPL26, RPL28, RPL3, RPL30, RPL31, RPL32, RPL35A, RPL36AL, RPL37, RPL37A, RPL38, RPL4, RPL5, RPL6, RPL7, RPL7A, RPL8, RPL9, RPLP1, RPS11, RPS12, RPS13, RPS16, RPS19, RPS2, RPS24, RPS25, RPS27, RPS27A, RPS29, RPS3A, RPS4X, RPS5, RPS6, RPS7, RPS8, RPSA, RRAGA, RRAGD, RRAS, RRAS2, RRM2, RRP8, RSL24D1, RSPO1, RSPO3, RTL8A, RTN4RL1, RUBCN, RUBCNL, RUNX1, RUNX1T1, RUNX3, S100A16, S100A4, S100B, S100P, S1PR1, S1PR3, SACK1D, SACK1H, SAMD3, SAMD5, SAMD9L, SAMHD1, SASH1, SASH3, SAV1, SBF2, SCAMP5, SCARA3, SCARB2, SCD, SCD5, SCIMP, SCML2, SCN3A, SCN9A, SCUBE1, SCUBE3, SDC3, SDF4, SDK2, SEC11C, SEC13, SEC14L3, SEC23B, SEC61B, SEL1L3, SELENON, SELENOP, SELL, SELPLG, SEMA3G, SEMA4D, SEMA6D, SEMA7A, SEPTIN10, SEPTIN11, SEPTIN6, SEPTIN8, SERINC1, SERP1, SERPINB9, SERPING1, SERTAD4, SESN3, SESTD1, SETD6, SFMBT2, SFRP1, SFRP5, SFXN1, SGCB, SGO1, SGPL1, SH2B3, SH3BGRL3, SH3BP2, SH3BP4, SH3D19, SH3KBP1, SH3PXD2A, SH3PXD2B, SH3TC1, SH3YL1, SHANK1, SHC1, SHC2, SHCBP1, SHISA4, SHROOM2, SHROOM3, SHTN1, SIAE, SIAH2, SIDT1, SIDT2, SIGLEC10, SIGLEC6, SIK1, SINHCAF, SIRPB1, SIRPB2, SIRT2, SIX1, SIX2, SIX4, SKA1, SKA3, SKAP2, SKIL, SLA2, SLAMF7, SLC12A3, SLC12A6, SLC15A4, SLC16A2, SLC16A4, SLC1A1, SLC1A3, SLC1A4, SLC20A1, SLC22A3, SLC23A1, SLC25A12, SLC25A44, SLC2A1, SLC2A10, SLC2A11, SLC30A1, SLC30A4, SLC31A1, SLC32A1, SLC34A2, SLC35A5, SLC37A3, SLC38A1, SLC38A3, SLC39A10, SLC39A6, SLC39A8, SLC44A2, SLC46A1, SLC4A10, SLC4A4, SLC66A1, SLC66A3, SLC6A1, SLC6A6, SLC7A1, SLC7A11, SLC7A2, SLC7A5, SLC7A6, SLC7A6OS, SLC8B1, SLC9A7, SLCO1C1, SLFN12, SLFN12L, SLFN5, SLITRK4, SLITRK5, SMAP2, SMARCA1, SMC2, SMC4, SMOC1, SMPD3, SNAI2, SNCA, SNED1, SNRPA1, SNTB1, SNTB2, SNX1, SNX20, SNX22, SNX7, SOCS3, SOCS6, SORBS3, SOWAHC, SPACA9, SPAG16, SPARCL1, SPAST, SPATA18, SPATS2L, SPC25, SPIB, SPN, SPOCK2, SPPL2A, SPRED1, SPRING1, SPRY1, SPTA1, SPTB, SPTBN1, SPTLC2, SPTLC3, SRPX, SSPN, SSX2IP, ST3GAL5, ST6GAL2, ST8SIA4, STAP1, STARD13, STAT4, STEAP1, STEAP2, STEAP3, STIL, STK26, STK3, STK38L, STK4, STMN1, STOM, STON1, STOX2, STRADB, STRAP, STRBP, STS, STUM, STXBP4, SULF1, SULF2, SVEP1, SVIL, SVIP, SYDE1, SYK, SYN2, SYNE2, SYNM, SYNPO, SYNPO2, SYT6, SYTL4, TAF5, TAFA2, TAGAP, TAGLN, TAGLN2, TAL1, TAMALIN, TANK, TAOK3, TAPT1, TBC1D1, TBC1D12, TBC1D19, TBC1D2, TBC1D2B, TBC1D8, TBC1D8B, TBCK, TCAF1, TCAIM, TCEA3, TCEAL4, TCF4, TCF7L1, TCF7L2, TCOF1, TDO2, TEAD1, TENM2, TENT4A, TESPA1, TET3, TEX2, TF, TFCP2L1, TFPI, TFRC, TGFB1, TGFBR2, TGFBR3, THAP2, THBD, THBS2, THEMIS2, THY1, TIMM21, TIMP2, TIMP3, TIMP4, TJP1, TKTL1, TLCD4, TLL1, TLN2, TLR1, TLR10, TLR3, TLR6, TLR7, TM9SF4, TMCC1, TMEM106B, TMEM108, TMEM119, TMEM128, TMEM130, TMEM131L, TMEM132C, TMEM150C, TMEM154, TMEM170B, TMEM176A, TMEM176B, TMEM237, TMEM245, TMEM26, TMEM37, TMEM45A, TMEM47, TMEM50A, TMEM59, TMEM64, TMEM9, TMEM98, TMPO, TMT1A, TMTC2, TMTC3, TNC, TNFAIP1, TNFAIP6, TNFRSF11B, TNFRSF19, TNFRSF1A, TNFRSF1B, TNFRSF21, TNFSF10, TNFSF14, TNIK, TNS2, TNS3, TNS4, TOM1L1, TOP2A, TOP3B, TOPBP1, TP53, TPBG, TPD52, TPH1, TPM1, TPM3, TPX2, TRABD2B, TRAK2, TRAM1, TRAPPC9, TREML2, TRHDE, TRIB1, TRIM14, TRIM2, TRIM36, TRIM38, TRIM47, TRIM5, TRIM59, TRMT44, TROAP, TRPC1, TRPM3, TSC22D1, TSC22D2, TSKU, TSPAN13, TSPAN15, TSPAN3, TSPAN4, TSPAN6, TSSC4, TSTD1, TTC13, TTC23L, TTC28, TTC39B, TTLL1, TUBA4A, TUSC3, TWSG1, TXNDC15, TYROBP, U2AF1L4, UBA52, UBASH3B, UBE2E2, UBE2F, UBE2J1, UBL3, UBTD2, UBXN2A, UCP2, UHRF2, UNC5C, UQCRH, USP14, USP15, USP24, USP35, USP36, USP54, UTP18, VANGL2, VASH2, VASN, VAT1L, VAV3, VCAM1, VCAN, VCL, VDAC3, VEGFC, VGLL3, VIM, VMA22, VPS51, VRK1, VRK2, VSIG10, VSTM4, WAS, WASF3, WASL, WDFY3, WDFY4, WDHD1, WDR35, WDR76, WLS, WWC2, WWTR1, XAF1, XK, XPO6, XRCC2, YAP1, YBX1, YEATS4, YES1, YIPF3, YIPF4, YIPF6, YPEL5, ZBED5, ZBTB18, ZBTB20, ZBTB37, ZBTB38, ZBTB39, ZBTB41, ZC2HC1A, ZC3H12D, ZC3H4, ZCCHC14, ZCCHC24, ZFAT, ZFHX4, ZFP3, ZFP36, ZFP36L1, ZMYND15, ZNF124, ZNF214, ZNF239, ZNF25, ZNF260, ZNF280D, ZNF322, ZNF331, ZNF365, ZNF367, ZNF391, ZNF396, ZNF415, ZNF417, ZNF423, ZNF426, ZNF436, ZNF442, ZNF462, ZNF483, ZNF492, ZNF501, ZNF503, ZNF507, ZNF510, ZNF532, ZNF558, ZNF568, ZNF626, ZNF662, ZNF665, ZNF676, ZNF680, ZNF695, ZNF728, ZNF93, ZNRF2, ZNRF3, ZPR1, ZWILCH
Column: BLOODA_ADV-2022-008268-mmc2.xlsx-DEG_human_heatmap-Unnamed_0
Caption: Supplemental Data 2

Paper: PMC10628805 (part 1 of 2)
